Paper: PMC5824759
Source: Rummagene, which extracts columns of genes from supplementary tables. Genes are given as human symbols even where the study used another organism, and not in the table's order.

Column: ijn-13-1059.nxml--Formulation_code
Caption: As illustrated in **Table 3**  Ex vivo skin permeation parameters of Act from different niosomal formulations across the excised rat skin after 30 hAct in propylene glycol (control)F1F2F3F4F5F6F7
Genes (5): ATP5PF, F2, F3, F5, F7
